Paper: PMC11210463
Gene lists read by software from the paper's tables and supplementary files (Rummagene). Names were converted to human gene symbols, whatever the organism studied; row order is not kept.

Column: peerj-12-17545-s005.xlsx-tcga_cox_excel-Supplementary_table_3_Identification_of_DGEs_related_to_prognosis_via_univariate_Cox_analysis
Genes (125): ANLN, ASF1B, ASPM, ATAD2, AUNIP, AURKA, AURKB, BIRC5, BUB1, BUB1B, CCNA2, CCNB1, CCNB2, CCT5, CDC20, CDC25A, CDC25C, CDC45, CDC6, CDCA3, CDCA4, CDCA5, CDCA8, CDH24, CDK1, CDKN3, CDT1, CENPA, CENPE, CENPF, CENPI, CENPW, CEP55, CHAF1B, CHEK1, CIP2A, CKAP2L, CKS1B, CLSPN, DEPDC1, DEPDC1B, DLGAP5, DSCC1, DTYMK, ERCC6L, ESPL1, EXO1, FEN1, FOXM1, GINS2, GTSE1, HJURP, HMMR, IGF2BP3, IQGAP3, KIF11, KIF14, KIF15, KIF18B, KIF20A, KIF23, KIF2C, KIF4A, KIFC1, KPNA2, LMNB1, MCM10, MCM2, MCM4, MCM6, MELK, MIS18A, MKI67, MYBL2, NCAPG, NCAPG2, NCAPH, NDC80, NEK2, NUF2, NUSAP1, ORC1, PARPBP, PIMREG, PKMYT1, PLK1, PLK4, POC1A, POLE2, PPAT, PRC1, PRR11, PSMG3, RACGAP1, RAD51AP1, RFC4, RRM2, SACK1D, SAPCD2, SGO1, SGO2, SHCBP1, SKA1, SKA3, SPAG5, SPC24, SPC25, TACC3, TEDC2, TICRR, TIMELESS, TK1, TOP2A, TPX2, TRIP13, TROAP, TTK, TYMS, UBE2C, UBE2S, UBE2T, UHRF1, WDHD1, WDR62, ZWINT
